Gene lists read by software from the paper's tables and supplementary files (Rummagene). Names were converted to human gene symbols, whatever the organism studied; row order is not kept.

Genes (6): C2 C3 C4A C5 C6 C7
Column: 41467_2025_57237_MOESM1_ESM.pdf-10-C0

Paper: PMC11861895
